Source: Rummagene, which extracts columns of genes from supplementary tables. Genes are given as human symbols even where the study used another organism, and not in the table's order.

Genes (92): ABCC4, ADAM10, AFDN, AGAP2, ALDH7A1, AMACR, APLP2, ARFGEF3, ARHGAP32, ARHGEF7, BBOF1, BHLHA15, BSPRY, C17orf75, CA5B, CARD14, CCDC125, CD5, CHL1, CLCN3, CNPPD1, COL9A1, COL9A2, CORO2A, CPB1, CROT, CYP20A1, CYP3A43, DHRS7, DMAC2L, DNAH5, DPYS, ELAPOR1, EMG1, ENAH, EPN3, FECH, GABRB3, GCHFR, GNG4, GP2, GPD2, GPR171, H3C4, HGD, IL20RA, ITK, KIF21A, LMO7, MDFI, MIEF2, MRPL30, NEK6, NTNG2, PASK, PBLD, PIN4, PLEKHH1, PRIM2, PSCA, PTGR2, RAB26, RAB27B, RAB3B, RAB3IP, RGS17, RUFY3, SCGB1D2, SCGB2A1, SELENOP, SERGEF, SFXN4, SLC12A8, SLC15A1, SLC22A5, SLC25A16, SLC25A18, SLC30A4, SLC35A3, SLC44A4, SLC9A2, SNAP91, SRPRA, SRSF12, STAB2, TMEFF2, UNC5D, UPK3A, WNK4, ZBP1, ZMYND15, ZNF589
Column: 1471-2164-7-92-S5.xls-Sheet1-Common
Caption: twice the number of genes in common than do luminal and stromal cells (Fig. **5**)  Additional file 5Genes detected only in prostate luminal cells Column titles indicate the following: probeset-Affymetrix probeset ID, X_raw-Affymetrix signal intensity, X_stdev-standard deviation of replicate samples where X=sorted cell sample name. ANOVA P<0.05. Expression levels are indicated by fluorescent signal intensity  Click here for file

Genes (68): ANKH, ANKRD13A, ARHGEF28, ATP6V1C2, BCL10, BCR, CCDC6, CENPH, CHST9, CLCA2, CLCA4, CLN8, COL4A6, CPA6, CYP4B1, DNAAF11, DSC3, DSG3, DSN1, DUOX1, EPPK1, F5, FUT1, FZD1, GABRP, GAD1, GATA3, GPR137B, GRB10, GRIK2, HPR, IL1RAP, LRIG1, LRRC8B, LTB4R, MCC, MET, NFIB, NRXN3, OXR1, PCSK9, PHLPP1, PKIA, PNISR, PPARGC1A, PPP6R3, PTPRZ1, RASSF6, RBM15, RGS12, RTTN, SALL3, SATB2, SBF2, SH3GL3, SLC6A16, SOX2, SPTB, STON2, STRBP, SUPT3H, THAP9, TM7SF3, TMED4, TP63, URB1, WWC1, ZNF207
Column: 1471-2164-7-92-S6.xls-Sheet1-Common
Caption: determined to be present in the sorted cells. A total of 197, 150, and **6**  Additional file 6Genes detected only in prostate basal cells Column titles are the same as additional file 5. ANOVA P<0.05  Click here for file

Genes (171): ACTA1, ADAM21, ADAM22, AGGF1, AHNAK2, AP1S1, APOA1, ARSD, ATG10, ATP4A, AVPR2, BMP1, BTRC, C10orf95, CACNB4, CACNG4, CBFA2T2, CDH2, CDK3, CDON, CELA3A, CFDP1, CHAT, CHRNA1, CHRNB1, CKAP5, CKM, CNR1, COL4A6, CORO2B, COX6A2, CPS1, CRISP1, CRP, CSH2, CST1, CUBN, CYP1B1, DAPK3, DEFA5, DLG5, DMWD, DNAI1, DOCK6, EDA, ELK4, ELSPBP1, ERCC6, EXTL1, FAT2, FCHO2, FEV, FGFR2, FKBP10, FRAS1, FUT6, FZD1, GAD2, GLDC, GLP1R, GNRHR, GPC1, GPR15, GRIN2B, GSTA1, HFE, HOXC6, HS6ST1, HSD11B2, HSF2BP, HSPB3, HSPG2, HTR1E, IGF2, IGFBP5, IKZF2, IL36R, INCENP, ITGB4, KCNA5, KCNC3, KCNJ4, KIR3DL1, KLHL22, KRT1, KRT34, L1CAM, LAMA4, LDB3, LGALS14, LGR5, LMOD1, LOX, LRP5, MAP2K5, MAP2K7, MAZ, MEF2B, MEP1B, MET, MEX3D, MPPED2, MYBPH, MYH11, MYL1, MYL2, MYO15A, NCS1, NDRG4, NEURL1, NFASC, NPHS2, NR1I3, NR5A1, NRG1, NXPE4, OPLAH, OPRK1, OR2H2, PATZ1, PDZD7, PFKFB2, PIGZ, PKLR, POP1, POPDC3, PRDM10, PRRG2, PTGER3, PTPRF, RAB3B, RBMS2, RGSL1, RHCE, RPL10, RRH, RTN2, RUNX1, SEMG1, SEMG2, SIK2, SLC25A30, SLC35E1, SLC5A1, SLC7A4, SMR3B, SMUG1, SPHK2, TAAR2, TACR1, TEF, TFAP2C, TGFBR1, TGM4, TIAM2, TIMP4, TMEM35A, TNNC1, TNNT1, TRIM3, TTN, UPK1B, VEGFB, VEGFD, VPS45, WNT16, ZFHX3, ZHX3, ZNF239, ZNF451, ZSCAN2
Column: 1471-2164-7-92-S4.xls-query_dcampbel_20050324-104904-gene_symbol
Caption: at signal levels greater than 100, which was considered to represent moderate expression (see **Additional file 4**)  Additional file 4Genes detected in whole prostate but not sorted cells Column titles indicate the following: probeset-Affymetrix probeset ID, gene_symbol-HUGO gene name, public_ID-genebank ID of sequence used to make the probeset. Column titles CD104, CD49a, CD31, CD26, Prostate, CD4, CD8, CD14, CD34, and wholeblood indicate sample name. Expression levels are indicated by fluorescent signal intensity  Click here for file

Genes (332): AASS, ABCC8, ABHD5, ACSBG1, ADAM22, ADAMTS2, ADAMTS5, ADAMTS8, ADCY5, ADGRD1, ADGRL3, ADH1B, ADH1C, ADRA2A, ANGPTL1, ANK2, AR, ARHGAP20, ARHGEF4, ARL6, ARNT, ASB8, B3GALNT1, B3GALT2, B4GALT1, BHMT2, BIVM, BMP5, BMP8B, BORCS5, C1QTNF2, C1QTNF7, C7, CA3, CA4, CACNA1D, CACNB2, CADPS, CALHM5, CALM3, CAPN3, CAPN6, CCDC80, CCN4, CD99L2, CDH10, CDH11, CEP43, CFAP263, CILP, CLASP2, CLIP3, CLMP, CNTN1, COCH, COL1A2, COL3A1, COL4A3, COL5A1, COL8A2, COLGALT2, COMP, CP, CPZ, CSPG4, CSRNP3, CTDSPL, CYBRD1, DAAM2, DCBLD2, DDHD1, DENND2A, DIO2, DLGAP1, DOK5, DORIP1, DPT, DPYSL4, DSEL, DZIP1, ECM2, EDNRA, EFS, EHD3, EIF5A2, EMILIN1, ENPEP, ENTPD7, EPHA3, EPHA7, EPHB1, EVC2, EYA1, EYA4, FAIM2, FAM153A, FAM162B, FAM20C, FAM216A, FAM53B, FBLN1, FBN1, FGF7, FILIP1, FMO3, FNDC5, FOXF2, FPGT, FRZB, FST, FUT8, G2E3, GALNT13, GDF11, GJC1, GLDN, GLRB, GNAL, GPALPP1, GPC3, GPM6B, GPR155, GPSM2, GREM1, GUCY1A2, GYG2, HAPLN1, HDAC4, HEATR5A, HGF, HMGCLL1, HRC, HS6ST2, HTRA3, IGDCC4, IGFBP5, IL17D, IRAG1, ISLR, ITGA1, ITSN1, JAZF1, KCNAB1, KCNE4, KCNQ2, KCNT2, KIAA1210, KIAA1586, KIAA1755, KIF3A, KLF12, KNDC1, LAMA4, LAMC3, LEFTY2, LGI4, LMO4, LNPK, LOXL1, LOXL3, LRRC17, LRRN3, LUM, LY6G6D, MAGEL2, MAL, MAMDC2, MAP1B, MAPK10, MASP1, MCF2, MEIS1, MGP, MIB1, MKX, MNS1, MORN2, MOXD1, MPHOSPH9, MSC, MSX2, MTA3, MTURN, MYOC, MYOCD, NAALAD2, NAP1L3, NBEA, NCALD, NCAM1, NCDN, NDC80, NEGR1, NEXN, NFATC4, NFIX, NFYB, NINJ2, NIPSNAP3B, NLGN3, NOVA1, NR1H3, NRCAM, NTRK2, NUDT6, ODF2, OGN, OLFML1, OMD, OSGIN2, P2RY14, PAPPA, PARD3B, PAXBP1, PCDH18, PCDH9, PCDHB10, PCDHB14, PCDHB16, PCDHB7, PCOLCE2, PDE3B, PDPN, PDS5B, PHYHIP, PIWIL4, PKNOX2, PLA2G5, PLA2R1, PLAG1, PLCE1, PLCL1, PLN, PLRG1, PLXDC1, PODN, POGLUT2, PRICKLE1, PRKACB, PRLR, PRRX1, PRSS35, PTH1R, PTPRD, PYGM, QPRT, RAB23, RABL2B, RBFOX1, RBM24, RBP4, RBPMS, RERG, RGS13, RHOBTB3, RIPOR2, RNF112, RNF146, RNF150, RORB, RSPO3, SBSPON, SCG5, SCN4B, SCN7A, SCRG1, SEC16B, SEC61A2, SEMA3E, SEMA5A, SFRP4, SGCB, SGCD, SH3KBP1, SLC16A2, SLC1A2, SLC24A3, SLC2A13, SLC44A1, SLC6A1, SLC6A3, SLC7A3, SLC8A1, SLIT2, SNAP25, SORCS2, SPMIP4, SPOCK3, SPON1, SRD5A2, SRPX2, SSTR2, SSX2IP, STT3A, SULF1, SYCP3, SYNDIG1, SYNE1, SYNPO2, SYTL4, TBL1X, TBX2, TBX5, TCF21, TDRD3, THEM4, TIGD7, TLN2, TMEM176B, TMEM200A, TMEM74B, TNC, TNFSF4, TOX, TPCN2, TRERF1, TRHDE, TRIM37, TRPC4, TRPS1, TTC3, ULK2, VCAN, VIT, VPS41, WNT2, WNT4, ZKSCAN7, ZMAT3, ZNF117, ZNF471, ZNF74
Column: 1471-2164-7-92-S7.xls-Sheet1-Common
Caption: for the genes determined to be present in the sorted cells. A total of 19**7**  Additional file 7Genes detected only in prostate stromal cells Column titles are the same as additional file 5. ANOVA P < 0.05  Click here for file

Paper: PMC1553448
